Paper: PMC9551678
Source: Rummagene, which extracts columns of genes from supplementary tables. Genes are given as human symbols even where the study used another organism, and not in the table's order.

Column: 6082377.f1.docx-0-Gene_symbol
Caption: Supplementary Table 1. The list of oxidative stress-related genes  Click here for additional data file
Genes (429): JUN, CYBB, MTR, NR4A2, MT-ND1, TSC1, PSEN1, HIF1A, APOA4, PPARGC1B, NDUFS8, PRDX4, SELENOK, NME5, NUDT15, PDGFRA, MAPK3, ERO1A, HMOX1, GCLC, PINK1, FUT8, SDC1, TBC1D24, IL6, GPX7, MT-ND5, ERCC2, PRODH, TOR1A, BAK1, GSR, MAPT, ERN1, GPX8, REST, ERMP1, GPR37L1, LIAS, DUOX2, KRT1, ROMO1, GJB2, HSF1, ATP13A2, C19orf12, ATRN, ZNF622, VNN1, SRXN1, MPO, PRDX2, NDUFS2, ZNF580, NME8, TPM1, PRR5L, MAPK7, STAU1, MT-CO1, BMP7, NME2, ERCC3, PNPT1, MMP3, ADIPOQ, CA3, EIF2S1, PDK1, STOX1, PLK3, PPP1R15B, HGF, ADA, MTF1, CASP3, PRKCD, PCNA, HBA1, PLEKHA1, CYBA, AKT1, PNKP, NR4A3, APP, MCL1, NOS3, PAWR, DNM2, SIN3A, UCP3, SP1, ABCD1, UBE3A, HAO1, TRAP1, AQP1, EEF2, SUMO4, GUCY1B1, SLC7A11, PENK, APOD, MGAT3, PKD2, AIF1, ANKZF1, SIRT1, IPCEF1, SLC8A1, PDGFRB, NUDT2, MICB, LDHA, GNAO1, PDLIM1, HSPA1A, UCN, PARP1, ARL6IP5, CD36, GPX1, PTGS1, APTX, CRK, NOL3, MMP9, NCF2, SIGMAR1, RELA, RBPMS, CHD6, CD38, SELENOS, AGAP3, ARNT, GPX6, FBXO7, SCARA3, BTK, KCNA5, RIPK3, SESN1, HMOX2, TXNIP, EDN1, CFLAR, PCGF2, SETX, WNT16, ERCC6L2, PSMB5, UCP2, MYEF2, SOD3, PML, PDK2, PXDN, OSER1, ATP2A2, NAPRT, FOXO1, CCNA2, SMPD3, PPP2CB, KLF2, STK26, CAMKK2, CCR7, GGT7, PTGS2, MAP1LC3A, ARG1, DAPK1, NOX4, EPX, PJVK, SELENON, FOSL1, RACK1, ATOX1, NET1, MAPK8, TREX1, SNCA, MAPKAP1, ETV5, ERCC6, PPIA, OXR1, WRN, PAX2, HBA2, SLC23A2, MMP14, SCGB1A1, PLA2R1, PRKAA2, KDM6B, GLRX2, MPV17, HDAC6, FXN, BCL2, IL10, NOX1, ALOX5, NCOA7, FBLN5, BRF2, CPEB2, CBX8, AKR1C3, MB, LANCL1, PRNP, TMEM161A, INS, KLF4, CCL19, BECN1, EZH2, FBXW7, RAD52, ATP7A, TRPC6, TLDC2, AXL, PYCR1, VKORC1L1, COA8, DGKK, HYAL1, PTPRN, MELK, SIRT2, FYN, FKBP1B, PAGE4, DHFR, SFPQ, CYGB, GPX3, CHRNA4, STAR, DHCR24, MSRB3, STK25, PRDX3, TAT, MBL2, NCF1, SOD2, GPX5, DPEP1, TRPA1, NCF4, HSPB1, EGFR, PDCD10, G6PD, PSIP1, CAPN2, THG1L, RGS14, IDH1, RNF112, STX2, GATA4, TXNRD1, TRPM2, CHUK, GPX4, CRYGD, ETFDH, CDK2, PPP5C, ACOX2, IMPACT, COL1A1, ENDOG, APEX1, TRAF2, ANGPTL7, JAK2, PYROXD1, HTRA2, MSRA, APOE, STX4, NONO, MCTP1, KCNC2, LONP1, SESN3, NQO1, ZC3H12A, PDE8A, GPR37, NFE2L2, FOS, PPIF, CLN8, UCP1, MSRB2, MAPK13, CYP2E1, NDUFA6, PPARGC1A, PRKD1, BMAL1, TXN, IL18RAP, GSTP1, EPAS1, PDGFD, PXDNL, LRRK2, TXN2, PXN, FABP1, DHRS2, CYP1B1, PRDX1, PARK7, SIRPA, ZNF277, WNT1, P4HB, MET, HYAL2, TPO, MGST1, NDUFB4, ADAM9, PRDX5, NOX5, NFE2L1, HSPA1B, CAT, PTK2B, NEIL1, ADNP2, OXSR1, DIABLO, HNRNPM, SPHK1, BAD, SOD1, GPX2, RIPK1, MT3, TLR4, HNRNPD, FOXO3, RBM11, SELENOP, DUOX1, MACROH2A1, NUDT1, HBB, MEAK7, SESN2, MYB, TNFAIP3, TP53, ALAD, TXNRD2, UBQLN1, GCH1, ANKRD2, SLC1A1, LPO, OGG1, MAPK9, PRKAA1, ABL1, ERCC1, ATF4, PRDX6, MAP3K5, ERCC8, TLR6, CRYAB, ADPRS, CCS, MMP2, HP, TRA2B, VRK2, STK24, FER, RHOB, GCLM, PRKN, HDAC2, RPS3, PTPRK, CHCHD2, MT-ND6, MAPK1, KEAP1, AIFM2, BAG5, ALDH3B1, MT-ND3, SRC, CYCS, GSKIP, DUSP1, BNIP3, PRKRA, TP53INP1, FGF8, ATG7, ETS1, SLC25A24, PYCR2, ECT2, GSS, NDUFA12, EGLN1, XRCC1, FANCC, SGK2, ABCC2, FANCD2, S100A7, ANXA1

Column: 6082377.f2.docx-0-Supplementary_Table_2_The_list_of_autophagy-related_genes
Caption: Supplementary Table 2 The list of autophagy-related genes  Click here for additional data file
Genes (221): ULK1, RAB7A, EIF2S1, GRID2, BNIP1, CDKN1A, DLC1, NFKB1, ATG13, ATG14, WIPI2, ARSB, FKBP1A, CFLAR, PRKCD, SUPT20H, HSPA8, CAPN1, PEA15, FADD, ARNT, DNAJB1, SPHK1, GABARAP, LAMP1, FOXO1, MTOR, SAR1A, IL24, RUBCN, PPP1R15A, TP53INP2, TP73, RACK1, VAMP3, VEGFA, LAMP2, ITGB4, CDKN1B, NCKAP1, TM9SF1, SESN2, GAA, RAB33B, ZFYVE1, EEF2K, EIF2AK3, ITGA3, DDIT3, KLHL24, FOXO3, DNAJB9, EIF4EBP1, CAPN10, TP63, RAB1A, PELP1, MAPK9, CTSB, SH3GLB1, NAMPT, ARSA, BCL2, CASP1, MAPK8, FOS, RB1CC1, ITPR1, BIRC6, EGFR, DAPK2, CHMP4B, CANX, BID, CASP3, NAF1, EDEM1, PINK1, BAG3, CX3CL1, MAPK1, IKBKE, MTMR14, ATG2B, ATG2A, EEF2, RAB11A, BAG1, CASP4, UVRAG, BNIP3, CASP8, STK11, MAPK3, ATG5, GAPDH, MYC, TSC1, ATG4B, ATG7, BECN1, APOL1, DAPK1, VAMP7, WDR45, NRG3, PRKCQ, WDR45B, RPS6KB1, PEX3, MAPK8IP1, BAK1, IRGM, ULK3, ATG12, ERO1A, GABARAPL1, NRG1, DRAM1, TBK1, ERBB2, RELA, CCL2, TMEM74, EIF4G1, SIRT2, PRKAB1, RPTOR, RAB5A, MAP1LC3C, MAP1LC3A, AMBRA1, ATG101, RB1, HDAC6, BCL2L1, HSP90AB1, BNIP3L, CTSD, GABARAPL2, TNFSF10, NFE2L2, CAPN2, ST13, IFNG, WDFY3, KIF5B, TP53, ATIC, HGS, CTSL, RHEB, ULK2, ATF6, NLRC4, ATG16L1, MAP1LC3B, MLST8, HSPA5, HIF1A, CHMP2B, PEX14, PTK6, CLN3, PIK3C3, FAS, NPC1, CXCR4, TSC2, DIRAS3, PIK3R4, ITGA6, CAPNS1, CCR2, ATG3, SPNS1, ITGB1, ATG4C, MAP2K7, BAX, RAF1, BIRC5, MBTPS2, ATG9B, WIPI1, GOPC, HDAC1, PRKN, CAMKK2, IKBKB, CALCOCO2, ATG16L2, SQSTM1, GNAI3, TUSC1, PARP1, ERN1, PTEN, SIRT1, NKX2-3, EIF2AK2, SERPINA1, ATG10, P4HB, GRID1, ATG4A, USP10, NBR1, FKBP1B, ATG4D, RAB24, RAC1, VMP1, CDKN2A, HSPB8, CD46, PRKAR1A, RGS19, ATG9A, NRG2, ATF4

Column: SCI2022-6082377.nxml--Gene_symbols; 6082377.f3.docx-0-hub_OSRDEGs
Caption: PTGS2, TLR4, FOS, APOE, EDN1, TXNRD1, LRRK2, and KLF2 (Figure 4(b)). As listed in **Table 2**  Detailed information of top 10 hub OSRDEGsJUNCATPTGS2TLR4FOSAPOEEDN1TXNRD1LRRK2KLF2
Genes (10): EDN1, CAT, KLF2, TXNRD1, FOS, LRRK2, JUN, TLR4, PTGS2, APOE
